Gene lists read by software from the paper's tables and supplementary files (Rummagene). Names were converted to human gene symbols, whatever the organism studied; row order is not kept.

Genes (364): ABCA1, ABCB11, ABCC2, ABCC8, ABCC9, ABCG2, ACACA, ACACB, ACE2, ACOT2, ACSL4, ADAMTS9, ADIPOQ, ADORA1, ADRA2A, ADRB2, ADRB3, AGER, AGTR2, AHR, AKT1, AKT2, ALDH2, ALDOB, AMY2A, ANGPTL8, AOC3, APLN, APOC3, AR, ARG1, ARRB2, ATF3, ATM, ATP2A1, ATP2A2, ATP2A3, ATP5F1B, AUTS2, AVP, BAD, BAX, BCL2, BCL2L1, BCL2L11, BDKRB1, BECN1, BHMT, BRAF, BSCL2, C2CD4A, C3, CALCA, CALCR, CASP1, CASP12, CASP3, CASP7, CASP8, CAT, CBS, CCDC92, CCHCR1, CCKAR, CCKBR, CCL2, CCN2, CCND2, CCR5, CD163, CD36, CD38, CD40, CD68, CDKAL1, CDKN2B, CDO1, CEL, CFTR, CISD2, CNKSR2, CNR1, CNTF, COL3A1, COQ2, CPE, CPT1A, CRHR1, CRTC2, CTF1, CYBA, CYP11A1, CYP1A2, CYP2E1, DAG1, DCX, DGAT1, DNM1L, DNMT1, DPP4, DRD1, DRD2, ECE1, EDN1, EDNRA, EDNRB, EGFR, EIF3F, ENPP1, EPAS1, ESRRA, ESRRG, ETS1, F2RL1, F7, FABP4, FAS, FBN1, FBP1, FGF21, FGFR1, FIS1, FOXM1, FOXO1, G6PC1, G6PD, GAA, GCK, GCKR, GH1, GHRL, GJA1, GLP1R, GNAS, GPD1, GPD2, GPT, GPT2, GPX1, GPX3, GRB14, GSK3B, GSTM1, GSTP1, HAMP, HBA1, HCAR2, HDAC1, HHEX, HIF1A, HK1, HMGA1, HMGCR, HMOX1, HNF1A, HNF1B, HNF4A, HP, HPX, HSD11B1, HSD11B2, HSD17B3, HSD3B1, HSPD1, HTR2A, HTR2C, IAPP, ICAM1, ID1, IDE, IFNB1, IGF1, IGF1R, IGF2, IGF2BP2, IGFBP2, IKBKB, IL10, IL13RA1, IL18, IL1A, IL1B, IL6, IL7R, INS, INSR, IRS1, IRS2, ITGA1, ITGAM, JAZF1, KCNJ10, KCNJ11, KCNMB1, KCNU1, KL, KLF11, LEP, LEPR, LIPC, LMNA, LNPEP, LPL, MADD, MAOB, MAP1LC3A, MAPK1, MAPK10, MAPK14, MAPK3, MAPK8, MAPK9, MAT1A, MCF2L2, METAP2, METRNL, MFN2, MGAM, MIF, MKI67, MMP1, MMP3, MMP9, MPC1, MPC2, MPST, MRC1, MT-CO2, MT-CYB, MT-ND1, MTNR1A, MTNR1B, MTOR, MTR, MTTP, NCOA6, NFE2L1, NFE2L2, NFKB1, NFKB2, NKX6-1, NOS1, NOS2, NOS3, NOTCH2, NPPB, NR1D1, NR1H4, NR3C1, NR4A1, NR4A3, NUCB2, OGG1, OXCT1, PARP1, PC, PCK1, PCSK1, PDK2, PDK4, PDX1, PFKL, PIK3CG, PIK3R1, PLAT, PLN, PLTP, PNPLA3, PPARA, PPARD, PPARG, PPARGC1A, PPP1R3C, PPP2CA, PRDX3, PRKAA1, PRKAA2, PRKAB1, PRKAG1, PRKAR1A, PRKCB, PRKCD, PRKCE, PRKCI, PRKCQ, PRKCZ, PRKN, PROX1, PTEN, PTGDS, PTGS1, PTGS2, PTPN1, PYGM, RAMP1, RARRES2, RBP4, REG3A, REL, RELA, RELB, REN, RETN, RNF6, RORA, RXRA, RXRG, S100A6, S100B, SCD, SDF2L1, SELENOP, SERPINA12, SERPINE1, SERPINF1, SHBG, SI, SIRT1, SIRT4, SLC10A2, SLC16A13, SLC1A2, SLC22A3, SLC29A1, SLC2A1, SLC2A2, SLC2A4, SLC47A1, SLC5A1, SLC5A2, SLC9A1, SMAD4, SMAD5, SOCS3, SOD1, SOD2, SRC, SREBF1, SREBF2, ST6GAL1, STAR, STK11, TBXAS1, TCF7L2, TF, TGFB1, TGFBR2, THBD, TIMP1, TNF, TNFRSF1A, TNFRSF1B, TRIB3, TRPC6, TSPAN8, UBE2E2, UCP2, UCP3, UGT1A1, UGT1A6, USP48, VEGFA, WFS1, XBP1
Column: Table4.xlsx-Sheet1-Target; Table5.XLSX-Sheet1-Target
Caption: Click here for additional data file

Genes (363): ABCA1, ABCB11, ABCC2, ABCC8, ABCC9, ABCG2, ACACA, ACACB, ACE2, ACOT2, ACSL4, ADAMTS9, ADIPOQ, ADORA1, ADRA2A, ADRB2, ADRB3, AGER, AGTR2, AHR, AKT1, AKT2, ALDH2, ALDOB, AMY2A, ANGPTL8, AOC3, APLN, APOC3, AR, ARG1, ARRB2, ATF3, ATM, ATP2A1, ATP2A2, ATP2A3, ATP5F1B, AUTS2, AVP, BAD, BAX, BCL2, BCL2L1, BCL2L11, BDKRB1, BECN1, BHMT, BRAF, BSCL2, C2CD4A, C3, CALCA, CALCR, CASP1, CASP3, CASP7, CASP8, CAT, CBS, CCDC92, CCHCR1, CCKAR, CCKBR, CCL2, CCN2, CCND2, CCR5, CD163, CD36, CD38, CD40, CD68, CDKAL1, CDKN2B, CDO1, CEL, CFTR, CISD2, CNKSR2, CNR1, CNTF, COL3A1, COQ2, CPE, CPT1A, CRHR1, CRTC2, CTF1, CYBA, CYP11A1, CYP1A2, CYP2E1, DAG1, DCX, DGAT1, DNM1L, DNMT1, DPP4, DRD1, DRD2, ECE1, EDN1, EDNRA, EDNRB, EGFR, EIF3F, ENPP1, EPAS1, ESRRA, ESRRG, ETS1, F2RL1, F7, FABP4, FAS, FBN1, FBP1, FGF21, FGFR1, FIS1, FOXM1, FOXO1, G6PC1, G6PD, GAA, GCK, GCKR, GH1, GHRL, GJA1, GLP1R, GNAS, GPD1, GPD2, GPT, GPT2, GPX1, GPX3, GRB14, GSK3B, GSTM1, GSTP1, HAMP, HBA1, HCAR2, HDAC1, HHEX, HIF1A, HK1, HMGA1, HMGCR, HMOX1, HNF1A, HNF1B, HNF4A, HP, HPX, HSD11B1, HSD11B2, HSD17B3, HSD3B1, HSPD1, HTR2A, HTR2C, IAPP, ICAM1, ID1, IDE, IFNB1, IGF1, IGF1R, IGF2, IGF2BP2, IGFBP2, IKBKB, IL10, IL13RA1, IL18, IL1A, IL1B, IL6, IL7R, INS, INSR, IRS1, IRS2, ITGA1, ITGAM, JAZF1, KCNJ10, KCNJ11, KCNMB1, KCNU1, KL, KLF11, LEP, LEPR, LIPC, LMNA, LNPEP, LPL, MADD, MAOB, MAP1LC3A, MAPK1, MAPK10, MAPK14, MAPK3, MAPK8, MAPK9, MAT1A, MCF2L2, METAP2, METRNL, MFN2, MGAM, MIF, MKI67, MMP1, MMP3, MMP9, MPC1, MPC2, MPST, MRC1, MT-CO2, MT-CYB, MT-ND1, MTNR1A, MTNR1B, MTOR, MTR, MTTP, NCOA6, NFE2L1, NFE2L2, NFKB1, NFKB2, NKX6-1, NOS1, NOS2, NOS3, NOTCH2, NPPB, NR1D1, NR1H4, NR3C1, NR4A1, NR4A3, NUCB2, OGG1, OXCT1, PARP1, PC, PCK1, PCSK1, PDK2, PDK4, PDX1, PFKL, PIK3CG, PIK3R1, PLAT, PLN, PLTP, PNPLA3, PPARA, PPARD, PPARG, PPARGC1A, PPP1R3C, PPP2CA, PRDX3, PRKAA1, PRKAA2, PRKAB1, PRKAG1, PRKAR1A, PRKCB, PRKCD, PRKCE, PRKCI, PRKCQ, PRKCZ, PRKN, PROX1, PTEN, PTGDS, PTGS1, PTGS2, PTPN1, PYGM, RAMP1, RARRES2, RBP4, REG3A, REL, RELA, RELB, REN, RETN, RNF6, RORA, RXRA, RXRG, S100A6, S100B, SCD, SDF2L1, SELENOP, SERPINA12, SERPINE1, SERPINF1, SHBG, SI, SIRT1, SIRT4, SLC10A2, SLC16A13, SLC1A2, SLC22A3, SLC29A1, SLC2A1, SLC2A2, SLC2A4, SLC47A1, SLC5A1, SLC5A2, SLC9A1, SMAD4, SMAD5, SOCS3, SOD1, SOD2, SRC, SREBF1, SREBF2, ST6GAL1, STAR, STK11, TBXAS1, TCF7L2, TF, TGFB1, TGFBR2, THBD, TIMP1, TNF, TNFRSF1A, TNFRSF1B, TRIB3, TRPC6, TSPAN8, UBE2E2, UCP2, UCP3, UGT1A1, UGT1A6, USP48, VEGFA, WFS1, XBP1
Column: Table6.XLSX-Sheet1-363_target_in_PPI_network
Caption: Click here for additional data file

Genes (123): ADIPOQ, ADRB2, AKT1, AKT2, AR, ARRB2, ATM, BAX, BCL2, BCL2L1, BECN1, CASP3, CASP8, CAT, CCL2, CCN2, CCR5, CD40, CFTR, CPT1A, EDN1, EDNRA, EGFR, ETS1, FBP1, FGF21, FOXO1, G6PC1, GCK, GHRL, GNAS, GPT, HDAC1, HIF1A, HMOX1, HNF1A, HNF4A, HP, HSD11B1, IAPP, ICAM1, IDE, IGF1, IGF1R, IKBKB, IL10, IL1A, IL1B, IL6, INS, INSR, IRS1, IRS2, ITGAM, KCNJ11, LEP, LEPR, LMNA, LPL, MAPK1, MAPK14, MAPK3, MAPK8, MAPK9, MMP9, MT-CO2, MTOR, NFE2L2, NFKB1, NFKB2, NOS1, NOS2, NOS3, NR1H4, NR3C1, NR4A1, PARP1, PCK1, PIK3R1, PPARA, PPARG, PPARGC1A, PPP2CA, PRKAA1, PRKAA2, PRKAB1, PRKAG1, PRKAR1A, PRKCB, PRKCD, PRKCE, PRKCI, PRKCZ, PRKN, PTEN, PTGS2, RELA, REN, RETN, RORA, RXRA, RXRG, S100B, SCD, SERPINE1, SI, SIRT1, SLC2A1, SLC2A2, SLC2A4, SLC9A1, SMAD4, SOD1, SOD2, SRC, SREBF1, STK11, TCF7L2, TGFB1, TIMP1, TNF, TNFRSF1A, VEGFA
Column: Table6.XLSX-Sheet1-123_Hub_target_in_PPI
Caption: Click here for additional data file

Genes (51): ADIPOQ, AKT1, AKT2, AR, BCL2L1, CASP3, CASP8, CAT, CCL2, EDN1, EGFR, FOXO1, HDAC1, HIF1A, IGF1, IGF1R, IKBKB, IL10, IL1B, IL6, INS, IRS1, IRS2, LEP, MAPK1, MAPK14, MAPK3, MAPK8, MMP9, MTOR, NFKB1, NOS2, NOS3, NR3C1, PIK3R1, PPARA, PPARG, PPARGC1A, PRKCB, PRKCZ, PTEN, RELA, RXRA, SERPINE1, SIRT1, SLC2A4, SRC, SREBF1, TGFB1, TNF, VEGFA
Column: Table6.XLSX-Sheet1-51_Major_HUB_target_in_PPI
Caption: Click here for additional data file

Genes (40): ADIPOQ, AKT1, AKT2, BCL2L1, CASP3, CASP8, CAT, CCL2, EGFR, FOXO1, HIF1A, IKBKB, IL10, IL1B, IL6, IRS1, IRS2, LEP, MAPK1, MAPK14, MAPK3, MAPK8, MMP9, MTOR, NFKB1, NOS2, NOS3, PIK3R1, PPARA, PPARG, PPARGC1A, PRKCB, RELA, SERPINE1, SIRT1, SLC2A4, SREBF1, TGFB1, TNF, VEGFA
Column: Table6.XLSX-Sheet1-40_Major_Hubs_or_core_key_targets_after_exclusion_of_11_targets_affected_by_7_compounds
Caption: Click here for additional data file

Genes (473): AANAT, ABCA1, ABCB11, ABCC2, ABCC8, ABCC9, ABCG2, ACACA, ACACB, ACE2, ACOT2, ACSL4, ACVR2A, ACVR2B, ADAMTS9, ADCY5, ADIPOQ, ADORA1, ADORA2B, ADRA2A, ADRB2, ADRB3, AGER, AGRP, AGTR2, AHR, AK1, AKT1, AKT2, ALDH2, ALDOB, AMY2A, ANGPTL3, ANGPTL8, ANKRD23, AOC3, AP3S2, APLN, APOC3, AR, ARG1, ARRB2, ARX, ASIP, ATF3, ATM, ATP2A1, ATP2A2, ATP2A3, ATP5F1B, AUTS2, AVP, BAD, BAX, BCL2, BCL2L1, BCL2L11, BDKRB1, BECN1, BEST1, BHMT, BRAF, BSCL2, C2CD4A, C2CD4B, C3, CALCA, CALCR, CALM1, CAPN10, CARTPT, CASP1, CASP12, CASP3, CASP7, CASP8, CAT, CBS, CCDC92, CCHCR1, CCKAR, CCKBR, CCL2, CCN2, CCND2, CCR5, CD163, CD36, CD38, CD3G, CD40, CD6, CD68, CDKAL1, CDKN2B, CDO1, CEL, CFTR, CISD2, CMIP, CNKSR2, CNR1, CNTF, COL3A1, COQ2, CPE, CPT1A, CRHR1, CRTC2, CTF1, CYB5R4, CYBA, CYP11A1, CYP1A2, CYP2E1, DAG1, DCX, DEFB1, DGAT1, DGKD, DNM1L, DNMT1, DPP4, DRD1, DRD2, ECE1, EDN1, EDNRA, EDNRB, EGFR, EIF3F, ENPP1, EPAS1, EPC2, ESRRA, ESRRG, ETFDH, ETS1, F2RL1, F7, FABP4, FAM234A, FAS, FBN1, FBP1, FBP2, FEM1B, FFAR1, FGF19, FGF21, FGFR1, FIS1, FOXM1, FOXO1, FTO, G6PC1, G6PD, GAA, GAD2, GADD45GIP1, GANAB, GANC, GCG, GCGR, GCK, GCKR, GH1, GHRL, GHSR, GIP, GIPR, GJA1, GLIS3, GLP1R, GNAS, GNB3, GP2, GPBAR1, GPD1, GPD2, GPR119, GPR84, GPT, GPT2, GPX1, GPX3, GRB14, GSK3B, GSTM1, GSTP1, HAMP, HBA1, HCAR2, HDAC1, HHEX, HIF1A, HK1, HLA-DRB5, HMG20A, HMGA1, HMGCR, HMOX1, HNF1A, HNF1B, HNF4A, HP, HPX, HSD11B1, HSD11B2, HSD17B3, HSD3B1, HSPD1, HTR2A, HTR2C, IAPP, ICAM1, ID1, IDE, IFNB1, IGF1, IGF1R, IGF2, IGF2BP2, IGFALS, IGFBP2, IKBKB, IL10, IL13RA1, IL18, IL1A, IL1B, IL6, IL7R, INPPL1, INS, INSR, IRS1, IRS2, ITGA1, ITGAM, ITLN1, JADE2, JAZF1, KCNJ1, KCNJ10, KCNJ11, KCNJ8, KCNK16, KCNMB1, KCNQ1, KCNU1, KL, KLB, KLF11, KLF14, KSR2, LEP, LEPR, LIPC, LMNA, LNPEP, LPL, MADD, MAEA, MAFA, MAOB, MAP1LC3A, MAPK1, MAPK10, MAPK14, MAPK3, MAPK8, MAPK8IP1, MAPK9, MAT1A, MBOAT4, MC3R, MC4R, MCF2L2, METAP2, METRNL, MFN2, MGAM, MIF, MKI67, MMP1, MMP3, MMP9, MOK, MPC1, MPC2, MPST, MRAS, MRC1, MT-CO2, MT-CYB, MT-ND1, MTNR1A, MTNR1B, MTOR, MTR, MTTP, NCOA6, NEIL1, NEUROD1, NFATC2, NFE2L1, NFE2L2, NFKB1, NFKB2, NKX6-1, NOG, NOS1, NOS2, NOS3, NOTCH2, NPPB, NR1D1, NR1H4, NR3C1, NR3C2, NR4A1, NR4A3, NUCB2, NUS1, OGG1, OXCT1, PAM, PARL, PARP1, PAX4, PAX6, PC, PCK1, PCSK1, PCSK2, PDK2, PDK4, PDX1, PEPD, PFKL, PHOX2A, PIK3CG, PIK3R1, PLAC8, PLAT, PLEKHA1, PLEKHS1, PLN, PLTP, PMCH, PNPLA3, PPARA, PPARD, PPARG, PPARGC1A, PPP1R3A, PPP1R3C, PPP2CA, PRDX3, PRKAA1, PRKAA2, PRKAB1, PRKAG1, PRKAR1A, PRKCB, PRKCD, PRKCE, PRKCI, PRKCQ, PRKCZ, PRKN, PROX1, PSMD6, PTEN, PTGDR, PTGDS, PTGS1, PTGS2, PTPN1, PYGM, RAMP1, RAMP2, RAMP3, RARRES2, RBP4, REG3A, REL, RELA, RELB, REN, RETN, RNF6, RORA, RXRA, RXRB, RXRG, S100A6, S100B, SCD, SCN1B, SCTR, SDF2L1, SELENOP, SERPINA12, SERPINE1, SERPINF1, SFRP4, SHBG, SI, SIRT1, SIRT4, SLC10A2, SLC16A11, SLC16A13, SLC1A2, SLC22A3, SLC27A1, SLC29A1, SLC2A1, SLC2A2, SLC2A4, SLC30A8, SLC47A1, SLC5A1, SLC5A2, SLC5A4, SLC9A1, SMAD4, SMAD5, SNAP25, SOCS3, SOD1, SOD2, SRC, SRD5A1, SREBF1, SREBF2, ST6GAL1, STAR, STK11, STS, SYN1, TBXAS1, TCF7L2, TF, TGFB1, TGFBR2, THADA, THBD, TIMP1, TMEM18, TNF, TNFRSF1A, TNFRSF1B, TRIB3, TRPC1, TRPC6, TRPM4, TSPAN8, UBE2E2, UCP2, UCP3, UGT1A1, UGT1A6, USP48, VEGFA, VPS26A, WFS1, XBP1, ZC3HC1, ZFAND3, ZNF257
Column: Table3.XLSX-Sheet1-Gene_sympol; Table3.XLSX-Sheet1-HGNC_ID
Caption: Click here for additional data file

Paper: PMC9490514
